Gene lists read by software from the paper's tables and supplementary files (Rummagene). Names were converted to human gene symbols, whatever the organism studied; row order is not kept.

Genes (20): BCO1, C1QA, C3, CD5, CLC, CXCL14, EPCAM, FABP1, GSTA3, JCHAIN, LCP2, LEAP2, MARCO, RIDA, TF, TIMD4, TNFSF10, VEGFD, VIP, VLDLR
Column: 1471-2164-9-60.nxml--Gene_symbol
Caption: was calculated and ranged from 0.1%-2%. For the genes with P < 5 × 10-**4**  Microarray and qRT-PCR results of 23 selected genes for each pair of comparisonIGJVLDLRLEAP-2Lb-FABPTACSTD1CYP3A37C1QAMARCOBCMO1K60GSTA3FIGFCD5GAL10TFVIPCXCL14HRSP12C3FABP1TNFSF10LCP2TIMD4

Paper: PMC2262898
